Paper: PMC9832371
Source: Rummagene, which extracts columns of genes from supplementary tables. Genes are given as human symbols even where the study used another organism, and not in the table's order.

Column: Table_2.xlsx-Table_S2-Supplemntary_Table_S2_Raw_Count_Matrix_of_Candidate_MS-Linked-VSE_genes_in_Discovery_Cohort; Table_2.xlsx-Table_S2-Unnamed_1
Caption: Click here for additional data file
Genes (10): SEMA6B, PLEC, LRG1, UBASH3B, DENND6B, USP2, PARP10, IRF8, GRINA, ASAP2
